Source: Rummagene, which extracts columns of genes from supplementary tables. Genes are given as human symbols even where the study used another organism, and not in the table's order.

Genes (9): MECOM FGF5 SLC39A8 NPR3 ULK4 GUCY1B1 SLC4A7 MOV10 MTHFR
Column: NIHMS316759-supplement-1.pdf-12-Unnamed_0
Caption: meta-analysis of PP and MAP in 74,064 individuals of European ancestry from 35 studies (**Supplementary Table 1A**)

Genes (7): FES ZNF652 CSK JAG1 ATXN2 GOSR2 ATP2B1
Column: NIHMS316759-supplement-1.pdf-14-Region
Caption: meta-analysis of PP and MAP in 74,064 individuals of European ancestry from 35 studies (**Supplementary Table 1A**)

Genes (6): ULK4 FGF5 MOV10 MECOM NPPB SLC4A7
Column: NIHMS316759-supplement-1.pdf-15-Unnamed_0
Caption: meta-analysis of PP and MAP in 74,064 individuals of European ancestry from 35 studies (**Supplementary Table 1A**)

Genes (5): JAG1 FES GOSR2 CSK ZNF652
Column: NIHMS316759-supplement-1.pdf-18-Region
Caption: meta-analysis of PP and MAP in 74,064 individuals of European ancestry from 35 studies (**Supplementary Table 1A**)

Genes (8): FGF5 SLC39A8 MECOM ULK4 CABCOCO1 HFE EBF1 ADM
Column: NIHMS316759-supplement-1.pdf-24-Region
Caption: meta-analysis of PP and MAP in 74,064 individuals of European ancestry from 35 studies (**Supplementary Table 1A**)

Genes (8): JAG1 ZNF652 ATP2B1 CSK FES ATXN2 GOSR2 PLEKHA7
Column: NIHMS316759-supplement-1.pdf-25-Region; NIHMS316759-supplement-1.pdf-28-Region
Caption: meta-analysis of PP and MAP in 74,064 individuals of European ancestry from 35 studies (**Supplementary Table 1A**)

Genes (9): MECOM HFE CABCOCO1 ULK4 SLC39A8 SLC4A7 ADM EBF1 FGF5
Column: NIHMS316759-supplement-1.pdf-27-Region
Caption: meta-analysis of PP and MAP in 74,064 individuals of European ancestry from 35 studies (**Supplementary Table 1A**)

Genes (6): JAG1 ATXN2 ATP2B1 PLEKHA7 FES CSK
Column: NIHMS316759-supplement-1.pdf-31-gene
Caption: meta-analysis of PP and MAP in 74,064 individuals of European ancestry from 35 studies (**Supplementary Table 1A**)

Paper: PMC3445021
